Source: Rummagene, which extracts columns of genes from supplementary tables. Genes are given as human symbols even where the study used another organism, and not in the table's order.

Genes (23): ATP2B1 MED13 OXNAD1 MIB1 MASTL NDEL1 AFF2 ZMYND11 MCTP1 LNPK EMILIN2 LYN KIF2C PSEN1 ESYT2 AGFG1 CCAR1 CARD6 ATM PTPN22 LATS1 SUCO EXOC6B
Column: Table_2.XLSX-tableS2-Unnamed_1
Caption: Europe (Belgium, Netherlands, France, Czech, and Germany). None of the patients received prior treatment (**Supplementary Table 1**)  Click here for additional data file

Genes (70): RBM33 FBXL13 FBXW4 BCL11B CEP70 SLCO5A1 CRPPA TNRC6C SCLT1 C12orf42 ACER2 PCMTD1 SLC8A1 NBPF19 SUMF1 ARL13B ZNF609 EPB41L5 HECTD2 METTL15 DNAJC6 FGGY AKAP7 CCDC126 TXNDC16 TCEANC FSIP1 SLAIN1 PRELID2 CCDC7 N4BP2L2 LRCH3 DNAI4 ZNF81 ZNF124 MAN1A2 ZBTB46 HOMER1 KLHL8 ABCA13 CEP128 DMC1 SETD3 RAB23 SCRG1 WWC3 CSNK1G3 MORC3 METRNL ADAMTS6 RHOBTB3 EFCAB13 TLCD4 HIPK3 RPAP2 SHOC1 AFF2 CCDC66 BANP C17orf67 FBXW7 DYNC2I1 CAMSAP1 APLF GIN1 TDRD3 RARS1 SCMH1 NEIL3 SWT1
Column: Table_2.XLSX-tableS3-Unnamed_1
Caption: Europe (Belgium, Netherlands, France, Czech, and Germany). None of the patients received prior treatment (**Supplementary Table 1**)  Click here for additional data file

Genes (97): EPSTI1 CNOT6L SPIDR DNA2 LRCH3 PCMTD1 HERC4 ZMYND11 IGF2BP3 SCLT1 FGGY MAN1A2 RNF214 MARCHF7 TUT7 PRDM2 ERCC1 RIF1 PDCD4 HIPK3 CCDC7 UBAP2L RNF19A TANK PICALM LCLAT1 HNRNPA3 RAD54L2 NBPF19 TMEM245 DCAF6 ZNF124 NBPF14 SUCO FGD4 TLR1 TMEM71 CHST15 CARD6 LNPEP NBN AGFG1 RHBDD1 SMCHD1 NRDC BAZ2A NEK7 S100PBP VRK1 MCTP1 LATS1 CCAR1 DDX6 ESYT2 LNPK TRIM8 IRAK3 SEC31A MASTL DCP2 NT5C3A MCTP2 DYRK1A ATM PSEN1 PDS5A PTPN22 EMILIN2 EXOC6B BLTP1 EMB UBR1 PPP4R1 OXNAD1 MED13 MLLT1 WDR37 KPNA5 KHDRBS1 SEC24B ACSF3 TPM4 RASA2 BAZ2B SORT1 NCOR2 AFF2 DYSF UBAP2 MIB1 ATG7 CANX SUPT16H LIMK2 PI4KB LYN TET2
Column: Table_2.XLSX-tableS4-Unnamed_1
Caption: Europe (Belgium, Netherlands, France, Czech, and Germany). None of the patients received prior treatment (**Supplementary Table 1**)  Click here for additional data file

Genes (95): PDS5A CANX BAZ2A VRK1 CCAR1 LATS1 DNA2 DDX6 OXNAD1 NEK7 BLTP1 MCTP1 PICALM SUCO IRAK3 DYRK1A RHBDD1 TMEM71 RASA2 MCTP2 LNPEP PDCD4 SEC24B SORT1 ERCC1 RIF1 SEC31A DCAF6 MLLT1 NT5C3A FGD4 CCDC7 ACSF3 CARD6 TANK DCP2 MED13 MAN1A2 TRIM8 UBAP2L ATM SUPT16H PTPN22 WDR37 PPP4R1 LNPK RNF19A ESYT2 PI4KB EMB CNOT6L NCOR2 RAD54L2 HERC4 EPSTI1 LIMK2 TLR1 PCMTD1 MASTL NBPF14 TPM4 UBR1 TMEM245 BAZ2B LCLAT1 SMCHD1 NBN MARCHF7 ZNF124 PRDM2 NBPF19 NRDC MIB1 TUT7 FGGY HNRNPA3 LYN PSEN1 S100PBP TET2 AGFG1 KHDRBS1 IGF2BP3 HIPK3 DYSF SPIDR EMILIN2 SCLT1 ATG7 LRCH3 RNF214 UBAP2 ZMYND11 CHST15 EXOC6B
Column: Table_2.XLSX-tableS4-Unnamed_2
Caption: Europe (Belgium, Netherlands, France, Czech, and Germany). None of the patients received prior treatment (**Supplementary Table 1**)  Click here for additional data file

Paper: PMC7815690
